Paper: PMC7794727
Gene lists read by software from the paper's tables and supplementary files (Rummagene). Names were converted to human gene symbols, whatever the organism studied; row order is not kept.

Column: ijms-22-00251.nxml--Type
Caption: Abundant P2Y receptor subtypes expressed in cardiac tissues include P2Y receptor-1, -2, and -6 (**Table 1**)  P2Y-receptor subtypes expressed in mammalian tissues and their agonist affinitiesP2Y1MouseBovineHumanP2Y2CaninePorcineP2Y4P2Y6P2Y11P2Y12P2Y13P2Y14
Genes (7): P2RY1, P2RY12, P2RY13, P2RY14, P2RY2, P2RY4, P2RY6
